Paper: PMC6536014
Source: Rummagene, which extracts columns of genes from supplementary tables. Genes are given as human symbols even where the study used another organism, and not in the table's order.

Column: GHFBB-12-149.nxml--name
Caption: All hub-bottlenecks were included in top nodes based on closeness centrality and stress (see **table 1**)  Hub-bottlenecks of colorectal cancer network based on data from proteomic reports. These nodes are included in top nodes based on closeness centrality and stressSRCEGFRCTNNB1CDH1IL8PCNATIMP1HSPD1
Genes (8): CDH1, CTNNB1, CXCL8, EGFR, HSPD1, PCNA, SRC, TIMP1
